Paper: PMC13785089
Source: Rummagene, which extracts columns of genes from supplementary tables. Genes are given as human symbols even where the study used another organism, and not in the table's order.

Column: Table2.xlsx-Sheet3-Compilation_of_Genes_Identified_by_WGCNA_and_Upregulated_DEGs
Genes (936): AKAP6, FASN, STAB2, RAVER2, NPHP3, C1QTNF1, TRIM21, GRIK4, ADAMTS9, IPO4, NME1, SGCD, DOCK5, RUNX3, TMEM156, CACHD1, CD247, FUT3, GCSAM, RNF144A, MIF, LRP4, AHCY, ISYNA1, ST6GALNAC3, TNC, TMEM176A, MIDN, HAS2, SERTAD3, ADORA3, SERTAD1, PPIC, LAX1, KRT8, LCN2, SFXN5, TMEM176B, GULP1, APLN, METTL24, MFAP2, BAALC, N4BP2L1, HLA-DMA, PISD, TFEC, DCXR, FAS, TNFRSF10D, GLDN, MPZL3, BZW2, MXRA5, GNLY, PCDHB5, FGFR3, MAMLD1, AFF2, GLIPR1, CLUH, TCEA3, SLC7A5, RHOU, GADD45B, SDR16C5, TFDP2, B3GAT3, DUSP16, CARF, ANKRD29, SMAD3, MT1A, P2RY13, JCAD, LIF, TM6SF1, PLAAT2, PDK2, ANTXR2, H4C3, CYFIP2, SP110, MXD1, PRF1, CCL28, MANF, SHMT1, ZNF57, OAS1, CD59, HTRA3, CRISPLD2, KRT19, SLC22A15, GALNT15, SMPD3, SLC1A5, SORT1, CXCL8, PTPN22, CERS6, CD37, TASL, SLA, ARHGAP25, APCDD1, RASSF5, DRAM1, KLF9, NLRC4, SPTLC3, MID1, CD6, CIT, SERINC5, CBS, OAS3, MBNL3, DUSP23, GNG2, TMEM178A, GM2A, SPTSSA, SLC35B1, ARRDC3, AKR1C2, ADIRF, CPE, PRKCQ, TBC1D8, MTERF2, DDX21, FNBP1, APOC1, PCED1B, DPYSL3, FCER1A, PCDHB9, ARL5B, MAL, RTP4, MAP3K14, SLC68A1, TSPAN18, GFUS, GGT5, CD34, LRRFIP1, IL18BP, IL18R1, ERAP2, DUSP6, NR1D1, RCAN1, SV2B, IFIT3, GBP3, DNAJB1, ATP1B2, SF3B5, ZNF610, KREMEN1, FGD6, BTN3A2, SEL1L3, AZIN2, RALGAPA1, OAS2, SPRED1, BTLA, NFE2, RHOBTB2, PER2, FREM2, STXBP1, DCN, SCML4, TMEM108, IKZF4, LBH, SFN, ADD3, CD28, B3GNT5, WFDC2, TBX4, DACT1, TENT5B, TSPAN6, CSF3, IGSF6, MYDGF, BST2, H4C5, STEAP3, PAQR5, RSPO2, H2AC21, NFKBID, PRR16, RNF150, FGL2, PTPRC, SCNN1A, PRKAA2, DACH1, MBD5, FMN1, VDR, CXCL11, SPARCL1, FMO4, C1QBP, IL1RAP, CCR7, ARHGAP42, TUBD1, UCHL1, SRF, DGKG, ZNF521, KLF6, RAMP3, IFIT2, BNIP3L, GPR171, PPP1R15B, PDE4B, NEO1, PCMTD2, LMO3, FGFR2, ATP6V1G1, LPAR6, CACNB2, NEXN, KPNA7, ADAMTS15, ARHGDIB, CXCR3, GSN, CHST15, TIGIT, ITM2A, CLEC4E, TPI1, RASAL3, GIMAP4, IFI6, CCN4, MYOZ1, RHOJ, SLC7A11, SLAMF1, GLCCI1, APOL6, SLC7A1, FHL3, SGCG, RBM3, KCNQ3, ARNT2, SH3PXD2B, CNKSR3, PTN, HLA-E, AHR, IRF4, HYAL2, LMO7, PPP1R10, IFI44L, YARS1, ASS1, RHOBTB1, RHOB, ABCA3, NUDT16, ABCC9, PATJ, GTPBP4, CCNL1, SERPINF2, TNFRSF1B, SIGLEC10, FGF1, SMAP2, ICAM1, KCNA3, SLC9A9, SLC44A3, ISM1, TIE1, MT1X, ITM2C, SLFN5, SELENOS, ZBTB21, LRRC8A, GATA3, CLEC4A, TMEM35B, HLA-DMB, MMP8, RNASE4, F2RL3, MT1M, UBE2L6, RBM45, GLUL, PPP1R15A, CTSE, IFNG, FSTL1, GPRASP1, HOMER1, LAMA4, ADAMTS3, UNC5C, LDB2, BCL2L1, IRAK3, MT1E, TMEM106C, TMEM130, VSTM2L, CD163, RIPOR2, ADA2, SLC19A2, SH2D2A, ADGRA2, P2RY8, DRD1, C16orf89, PPIF, PLK3, NCR3LG1, FKBP5, CLPTM1L, IL33R, SIT1, AOAH, GCA, IFI35, CD40LG, GFRA1, TSHZ2, APOBEC3D, CENPU, ZNF471, RFX5, ZC3H12A, TTYH3, CLDN5, E2F3, NAAA, FCGR2B, FOLR1, PRR15L, CD200, RSAD2, RPN1, CDH11, CCDC159, FGD2, PFKFB2, TTC6, SAMD9L, ARPC5L, PRR5L, SP140, LSAMP, LAMB1, FYB1, TAGAP, NOL6, PGD, BLNK, MT4, PLAAT3, VSIG2, METTL1, GALNT18, PLSCR4, BCL2L2, INPP4B, TSPAN12, HYOU1, TFRC, P2RX7, CEP85L, GIMAP8, GNL3, STARD8, PSMA7, DYNC2LI1, PIGA, CD244, MPP3, SOAT1, ASL, PSMC5, BMP2, TAPBPL, MID1IP1, ADGRG1, SSR4, INMT, GZMB, HTR2B, ARID5A, IFIT1, SLAMF6, RABGAP1L, MRPS25, MTARC1, RCN3, PEG3, MTFP1, SMCO4, ADRB2, MARS1, KLHL13, IKZF1, GALNT17, CXCR6, MZB1, SLC39A14, PLA2G2D, HKDC1, NFKB2, AKR1C3, HLA-DRA, COL4A1, MS4A6E, SLCO4A1, PLAC8, RELB, ZNF618, BATF2, CDC14B, FAH, GPR146, S100A4, CTLA4, IFNGR1, NFIX, TLR7, CAMK4, NOAZFP, DOK4, PDE1C, HMOX1, COL4A3, H4C4, FOXP4, MLLT3, ARG1, PPP1CB, SLCO2A1, CHN1, XCL1, ESR1, KCNE1, EFCAB13, SERPINA1, SLC39A7, LMNA, HCAR2, FCMR, DYRK3, PGLS, PCYT2, GPSM2, PLA2G2A, PTX3, BTBD8, TP53INP1, MYC, LRP2, MT1B, ACOX2, MEF2C, TCEAL1, ITGA9, C11orf96, SPON2, PATL2, ADGRB3, CD160, TRAF1, SPOCD1, HIVEP1, APOLD1, ALOX15B, IL1R2, NID1, CD209, LIPA, SMAGP, HOXA2, HMGA1, SURF4, VPS37B, KIAA1328, RIGI, CLDN11, BIRC3, TBC1D10C, LRRC25, PIK3C2B, SRPX, ACTN2, MET, ANGPTL2, PDE7A, STXBP4, EPHA2, ZNF827, IGFBP4, RRAD, GZMH, PKNOX2, TCEAL6, CARD11, MX1, FMNL2, RHOH, HAS3, SLC49A4, BYSL, FMO2, COX7A2, PCYOX1, MS4A4A, EIF4EBP1, CST7, GPC4, LAMA3, SLC25A25, RGS16, DCAF4, TLN2, NECAB1, ITGA10, CAMK2N1, ZNF559, TLR5, SAP30, ITGA5, ALPL, LEF1, IKZF2, TIPARP, NDUFA1, ASCC1, PCDH17, KLRD1, NMUR1, EPSTI1, PRKACB, TFCP2L1, WARS1, CCN5, BCL3, HLA-F, TCIM, AQP1, PRICKLE2, RNASE2, CXorf65, CD200R1, ULK2, DUSP1, PHOSPHO2, CLSTN2, GRAMD1C, TTC39A, TMEM88, CSGALNACT2, CSF1, NOP2, H3C11, IFIH1, MPZL2, STARD10, SELENBP1, PLVAP, TACC2, PTGER4, TMEM37, GIMAP1, ADIPOR2, ANGPT1, ANK3, DOCK10, SLC36A1, TRANK1, PTPRG, RASGEF1B, HOPX, DDIT4, PRLR, ZC2HC1A, DUOXA1, MLF1, NUP210, PRDM6, PTP4A3, MVB12B, FAR2, LGALS1, GBGT1, DENND11, PLAUR, GPR155, MEGF9, SELENOP, DDR2, PSMB9, MERTK, COL4A2, ELL2, TP53I3, BMP3, LAMA2, CADPS, PPT1, SLC25A18, TNFSF13B, MPEG1, LST1, KLHL2, RPS6KA2, LRIG1, SLA2, GPR4, IL4R, ADRA1B, ZHX3, MAP3K6, PLEKHG1, KDM6B, MPP1, CYGB, AAMDC, RASD1, FLT1, GBE1, COL21A1, HK3, ENPP3, MACF1, LDLRAD3, TMED9, PYCR1, ABHD14A, FSTL3, PTK2B, EYA4, NACC1, PPP1R16B, NANS, ABCC8, SEMA3F, TSC22D2, NCALD, CACNA1H, DET1, MT2A, TCEA2, DHRS9, FKBP11, CD8A, TUBA1A, SLC4A4, BMF, TMTC1, MCOLN3, TSPYL5, ALKAL2, IDH1, CD86, CASP1, TAP1, VEGFA, TIMP4, MRTO4, ZHX2, UBD, CCL11, XRRA1, BCL6, NAALAD2, OMA1, C9orf152, APOL3, MTRR, PLEKHA5, SIGLEC6, APOBEC3C, SMARCD3, SMIM3, PIP5K1B, ADRA1A, EOMES, OR56B1, PRDX6, SEMA6B, IL10, AR, ARHGAP10, ACSL1, C21orf91, TMEM229B, NFE2L3, HIP1R, IFI27, RPRD2, ZDHHC9, CASP12, SRXN1, PLA2G10, NID2, SLC7A8, RGS4, HVCN1, MSLN, BEX2, FGFBP2, DUOX1, DCP1B, SNTB1, ARHGEF15, RASGRP3, SERPINB9, SLC16A4, ZNF135, CHDH, RAP2B, CEP70, VCL, TXNRD1, FLT3LG, HCLS1, IKZF3, ADAMTS2, IRS2, GPNMB, GUCY1A2, CTNNAL1, ICAM3, PGC, MAML2, ZNF630, GIMAP6, EFNB2, ARL4C, PFKP, EVA1C, NHSL2, FCHO2, SIRPG, SGSM1, SPN, IRX6, AOX1, GTF2IRD1, PON2, OLFML2A, MAP4K1, SLC5A6, NFIA, RNF122, PALMD, SOX4, EMC3, PCDHGB7, CTPS1, FBN1, ADAM19, LGALS2, KLHL3, RAB20, MAOA, GPX3, UBASH3A, MYADM, ARHGAP20, GZMA, LDLR, ANO2, ITK, HERC6, BCAT1, STAT1, MAP1B, SH3BGRL, BCL11B, HEXB, PCDHB11, PSAT1, ARB2A, TDRD10, WIPI1, RIDA, PCDHB10, TAMALIN, GJA5, LRP8, ECHDC3, MT1H, TBXAS1, XCR1, IFI44, SERPINA3, ZAP70, SEPTIN6, ATP9A, ITPKC, SEC14L1, STON1-GTF2A1L, TINAGL1, CACNB4, PHGDH, MPHOSPH6, PKP2, PKDCC, MAP3K1, GATM, LIMD1, GNA14, CCT3, MASP1, ARRDC2, PAPSS2, ANTXR1, GRB10, ARAP2, PTPRCAP, LY9, CTSL, TMEM140, DLC1, CORO1A, TREM2, SAMHD1, ARHGEF37, CD4, NAP1L1, STAB1, POLR3H, LONRF3, SIRPB2, KRT7, ZNF608, C1R, DLL4, MBOAT1, IL12RB2, HLA-DQA2, TBC1D16, TIMP1, TXN, VSIG4, DDX60, FXYD6, ATOSB, MTHFD2, LCK, CPVL, ASPA, POLB, GPR18, GMFG, SULT1B1, HSPA1A, PLCE1, SOCS3, RPS6KA5, MAOB, SPSB1, PI3, RNF125, HLA-DQB2, TAF1B, BLVRB, CLTB, FRMD6, ORM1, ITGB7, DUSP19, DNM2, FRY, CCL19, TCEAL4, GRAP2, GIMAP7, KCNJ15, LAMC1, PCDHB14, GLI3, MGST1, SEPTIN1, HELB, PLIN2, CD177, PKHD1L1, ENO1, RAC2, SAA1, ABCB6, PIK3R3, CSPG5, CNR1, FOLR2, CLEC3B, PTP4A1, IL4I1, INTU, ELF3, OTULINL, PIM1, CGNL1, FILIP1L, CLEC10A, KPNA5, BHLHE40, DNAJA1, POP1, NHSL1, OVCH1, SHMT2, HOXA4

Column: Table2.xlsx-Sheet3-Unnamed_1
Genes (84): ABCA9, SH2D1B, HLF, TMEM232, SELE, OFD1, ETV5, GOLGA8B, GPM6A, TGFB2, PLXDC1, ADGRV1, PLEKHH2, WEE1, ERP27, MUC15, PCDHGA8, GSTM2, TENM1, CASQ2, MS4A2, CCN2, VWA3A, TTLL3, MYOCD, PTCHD4, SLC2A12, NTRK2, ITGA8, CTSF, BMP1, LTBP4, ANKRD36B, ABCA10, PNRC1, SEMA3G, OR5P2, PRTFDC1, CAPN3, SYNPO2, MAPK10, CCL2, CD69, AMPD1, CEP126, ANKRD36, PCDHGA10, PCDH18, CCL8, CCDC146, GOLGA8A, AZGP1, MYH11, SLC4A5, LUM, ADHFE1, FMO3, DKK2, HPGDS, MNS1, PCDHGB5, HLA-DQB1, ANKRD44, GBP1, ECHDC2, SLC6A4, SEMA3E, PER3, SLC14A1, TESPA1, ARHGEF6, CFAP44, SLC25A27, THBD, H2AC12, CP, ABCA6, C8B, HBB, ANKRD36C, PTPRQ, GXYLT2, HLA-DQA1, AGBL1

Column: Table2.xlsx-Sheet3-Unnamed_2
Genes (242): GBP5, ECRG4, ITGA4, OGN, PIEZO2, LYZ, SLC18A2, KLRG1, APOBEC3G, IL1B, CTSW, JUN, MME, SLAMF7, EGR3, PLK2, MFAP4, PIK3CG, CFD, DPT, LRRN3, SPEF2, CNTN1, COLEC10, NCKAP5, LRRC36, ARHGAP15, TRPC1, PLCB4, HEY2, NR4A1, LTBP2, CCL5, ENTREP1, ABCA8, GZMK, CORIN, ROBO2, NR4A3, ECM2, PLPPR4, NTNG1, OTUD1, PLA2R1, PLA2G4C, HSD17B6, VCAM1, CHIT1, FCRL3, STAMBPL1, NFKBIZ, GEM, CD3E, SEMA6A, HTR3C, PYHIN1, CH25H, NRN1, THEMIS, FAXDC2, ZFP36, P2RY10, TCF21, YPEL1, GBP4, OLFML1, SAMD3, APLNR, TRAT1, TSPAN11, XAF1, NR4A2, UACA, HMCN1, CABLES1, TRAF3IP3, ANO1, PDE7B, VSNL1, KHDRBS2, CD3D, FREM1, HMGCLL1, CD83, EPHX2, ICAM4, ATF3, EPHX1, EPB41L5, ASPN, SKAP1, CCN1, STEAP4, CD1E, PDLIM3, GPR174, SLCO1A2, IL2RB, CPED1, JUND, P2RY14, KCNAB1, PTGS2, FOSB, HLA-DPB1, FRZB, CD5, SLIT3, RTKN2, SEMA6D, BMP5, NT5E, ADGRL3, ICOS, LRRTM4, ZNF483, ZNF528, JUNB, EDNRA, ABI3BP, FRAS1, KLRF1, HACD4, BTG2, VEGFD, FAM13C, HLA-DOA, BTN3A1, TENT5C, IL33, PIM2, KLF12, TCP11L2, CLEC2D, EGR1, FAM162B, TRPC6, IL6, CXCL12, KLF10, OR5P3, CXCL10, FOS, MS4A1, ITIH5, FXYD1, TNFSF10, PLCB1, HLA-DPA1, ZBTB20, IQCN, STAT4, EGR2, ISLR, INHBA, ANOS1, FAT3, NELL2, RGS5, C1QTNF7, PAMR1, SLC40A1, PDE5A, ZMAT1, SGIP1, TRIB1, CD48, HGF, IER2, PREX2, GSTM5, KIAA1217, RARRES2, NFATC2, RFTN2, NKG7, HLA-DOB, PCDH15, ADGRE3, BNIPL, CD2, TNR, GGTA1, MYH10, CYBRD1, HBEGF, HDC, SEMA3D, SHISA3, ACE, ANK2, ST8SIA6, JCHAIN, SH2D1A, TXLNB, COL6A6, CD1C, OR52N4, CD3G, ARHGEF38, TPPP3, JAM2, IRF1, CX3CL1, ZNF704, KLRB1, CX3CR1, FCRL6, HIGD1B, CD96, CUBN, NXF3, TNIP3, BTN3A3, CXCL9, CPA3, ABCD2, CXCL2, NRXN3, PTGDS, PRSS12, ZC3H6, CD79A, CYSLTR1, RAMP2, IER3, CYSLTR2, CD27, PTGDR, IL2RG, RASGRP1, DCC, ITGAL, CFTR, GLT8D2, CXCL1, RYR2, OVCH2, SYTL2, TRIL, ACOXL, NOS1

Column: Table2.xlsx-Sheet4-Detailed_List_of_Hub_Genes_Upregulated_Identified_in_GSE151052_and_GSE38974
Genes (231): IER2, ECRG4, CD96, PLPPR4, HEY2, FAXDC2, NRN1, UACA, PREX2, CCN1, ISLR, EPHX1, TSPAN11, TRPC6, CD83, GPR174, SEMA6D, GLT8D2, HBEGF, ABI3BP, HGF, FAM13C, SLCO1A2, PTGDR, CD1C, COLEC10, TRIB1, OTUD1, BTN3A1, CFD, CD3E, NT5E, ABCD2, PIK3CG, PCDH15, RASGRP1, RTKN2, EGR3, KLRG1, CD1E, VSNL1, DCC, OR52N4, PIEZO2, ZFP36, CABLES1, OLFML1, YPEL1, ITGAL, ENTREP1, ADGRE3, SKAP1, CORIN, OGN, HLA-DPB1, FRZB, CYSLTR2, CYSLTR1, NXF3, STAMBPL1, FRAS1, ZNF704, PLCB1, P2RY14, GZMK, ARHGAP15, GBP4, TNFSF10, HIGD1B, ICAM4, IL2RG, CPA3, SLC18A2, RYR2, LRRC36, SEMA6A, CD48, NFATC2, ACE, JUNB, CD3D, ITGA4, GSTM5, ITIH5, EGR2, FOS, KHDRBS2, KLRB1, MME, XAF1, ACOXL, RAMP2, TPPP3, NR4A1, FOSB, ADGRL3, SYTL2, GGTA1, APLNR, KLF12, PRSS12, PIM2, CCL5, HTR3C, CD5, TXLNB, BMP5, PLK2, JAM2, JUN, TENT5C, PTGDS, NCKAP5, STAT4, SGIP1, VCAM1, JUND, ECM2, TRAF3IP3, FAT3, CFTR, BTN3A3, PLCB4, TRIL, DPT, BTG2, CXCL10, SH2D1A, SPEF2, CX3CL1, PDE5A, PLA2G4C, SEMA3D, IRF1, EPHX2, PDE7B, TRAT1, NOS1, PDLIM3, STEAP4, ARHGEF38, TCF21, CTSW, ANO1, ZNF483, GBP5, FREM1, NKG7, FCRL3, CD27, HACD4, CXCL9, SAMD3, CXCL2, TRPC1, GEM, PAMR1, CD3G, BNIPL, SLIT3, SLC40A1, SHISA3, THEMIS, LRRTM4, ANK2, CXCL1, ZBTB20, FXYD1, CLEC2D, ROBO2, PLA2R1, INHBA, KCNAB1, TNR, EGR1, HMGCLL1, FCRL6, KIAA1217, LRRN3, NELL2, IL2RB, C1QTNF7, ZC3H6, HLA-DOB, NTNG1, CHIT1, RARRES2, CD79A, OR5P3, EPB41L5, CXCL12, COL6A6, RFTN2, MFAP4, OVCH2, ST8SIA6, P2RY10, NR4A3, IQCN, APOBEC3G, CYBRD1, CD2, TCP11L2, MS4A1, LYZ, CPED1, ZMAT1, IL33, HMCN1, JCHAIN, KLRF1, HDC, VEGFD, FAM162B, KLF10, EDNRA, ANOS1, MYH10, LTBP2, RGS5, CUBN, PTGS2, ABCA8, ICOS, HSD17B6, HLA-DPA1, CX3CR1, PYHIN1, ASPN, NRXN3, CNTN1

Column: Table2.xlsx-Sheet4-Unnamed_2
Genes (11): IL1B, NR4A2, HLA-DOA, SLAMF7, NFKBIZ, IL6, ZNF528, TNIP3, IER3, CH25H, ATF3

Column: Table2.xlsx-Sheet5-Detailed_List_of_Upregulated_Genes_Identified_Only_by_Array_Only_in_scRNA-Seq_Epithelial_Cells_and_by_Both_Array_and_scRNA-Seq_Epithelial_Cells
Genes (9): NR4A2, TNIP3, IL1B, HLA-DOA, ZNF528, SLAMF7, CH25H, IL6, NFKBIZ

Column: Table2.xlsx-Sheet5-Unnamed_1
Genes (91): PTGS2, CLDN1, IFI6, HSP90AA1, TNFSF10, KRT4, RND3, DYNLRB2, MSMB, DYNLL1, MUC4, BACE2, HLA-B, ZFP36L2, GAPDH, CXCL1, SAA2, BPIFB1, CYBA, CAPSL, MUC16, S100A2, KRT17, LGALS1, PIERCE1, PSCA, IGFBP2, BPIFA1, DDIT4, PDLIM4, TSPAN8, KRT19, HES1, MUC5B, MMP7, ANXA1, CFAP210, SFN, IFI16, PRSS23, UGCG, TUBB4B, PLPP2, HLA-A, KRT15, MT2A, CCND1, WARS1, TIMP1, PLAAT4, SERPINF1, BST2, WFDC2, CTSB, LY6D, PERP, IGFBP7, IFI27, VIM, CD24, RPS27L, PHLDA2, BCAT1, SCGB3A1, ITGA2, VSTM2L, SAA1, SYT8, GBP1, LY6E, MT1X, ALDH3A1, AQP3, MORN5, TUBA1A, GDF15, CIMIP1, RRAD, STOM, AQP5, KRT5, MT-CO3, BHLHE40, PKM, CETN2, TM4SF1, DSP, MT-ND4L, SOX4, S100P, GSN

Column: Table2.xlsx-Sheet6-Detailed_List_of_Upregulated_Genes_Identified_Only_by_Array_Only_in_Macrophages_and_by_Both_Array_and_Macrophages
Genes (10): IL6, TNIP3, NR4A2, ZNF528, HLA-DOA, CH25H, SLAMF7, ATF3, NFKBIZ, IL1B

Column: Table2.xlsx-Sheet6-Unnamed_1
Genes (65): EMP1, CCL18, LILRB4, AREG, CHI3L1, SDS, EREG, FABP3, SOD2, EMP3, SPP1, CTSL, CD48, PLTP, CXCL3, HMOX1, NFKBIA, TCN2, PPBP, SDC2, MT-CO3, COXFA4L3, NPC2, CCL23, CXCL8, PLEK, SCGB3A1, G0S2, MT-ND4, TMEM176B, TNFAIP3, CXCL1, NINJ1, CCL3, S100A8, CTSB, CXCL5, MT-CO1, MT-ND4L, CCL2, MT-CO2, NR1H3, CCL20, BASP1, CFD, GPNMB, PLA2G7, CCL4, TMEM176A, PNRC1, CHIT1, CXCL2, SLC2A3, ABCA1, MT-ND3, CTSZ, TIMP1, LHFPL2, SOCS3, APOC2, MT2A, MT-ATP6, ICAM1, ARL4C, MT-CYB
